Gene lists read by software from the paper's tables and supplementary files (Rummagene). Names were converted to human gene symbols, whatever the organism studied; row order is not kept.

Genes (10): AIFM1 ENDOG GADD45A GAPDH IL1A IRAK1 MCM5 MCM6 TP53 TRADD
Column: 41598_2017_12918_MOESM6_ESM.xls-Sheet1-Table_S5_Primer_sequences_for_RT-qPCR
Caption: β-actin were used to amplify the internal reference genes, as shown in Supplementary File **S5**  Dataset 5

Paper: PMC5626725
